Paper: PMC12064562
Source: Rummagene, which extracts columns of genes from supplementary tables. Genes are given as human symbols even where the study used another organism, and not in the table's order.

Column: figure_s13_wraf069.pdf-0-ST2
Genes (5): CD82 ST7 MMP11 DENND2B CRYBG1
